Paper: PMC13575156 (part 6 of 18)
Source: Rummagene, which extracts columns of genes from supplementary tables. Genes are given as human symbols even where the study used another organism, and not in the table's order.

Column: 42003_2026_10802_MOESM4_ESM.xlsx-ts_e37CPVZ_results-Unnamed_12
Genes (2482): EGFLAM, NECAP2, DCLK2, RYK, SOX9, PI16, HTRA1, IL4I1, XPNPEP3, RARS2, IGSF10, TTK, TPM4, SNRPA, BCAN, UBE2I, DIAPH3, ITGA7, RXRA, SECISBP2, STAT1, CDC42EP1, RMDN2, FAM111A, MCM9, PAK4, SLC44A3, CDH3, SLC39A12, GPRC5C, INPPL1, TLE1, CPSF4, PEF1, BHLHE23, ATP9B, SYNGR4, PPID, RBBP9, SLC15A4, LINGO4, HCK, PIK3R2, MXD4, PARP14, MSI2, SNRNP70, ALDH4A1, CRISPLD1, CDK18, MAK, CD300LF, NID1, WDR54, KCNAB3, ZNG1A, ASRGL1, B3GLCT, ZIC3, SPATA13, ALOX15, UQCC3, PUSL1, IFT81, RALGAPA2, F2RL1, CYYR1, CORO2B, ARAP1, KAT2B, PHGDH, UBAP1, BICC1, PPP1R36, HIPK2, WTIP, CLIC4, CAT, TMEM50A, PLOD2, NCKAP1L, DNAH9, H1-10, PLS3, SEC31B, WFIKKN2, DNAAF6, DLX5, ZNF70, NCAPG2, PRTFDC1, GBGT1, CTNNAL1, S100A7, BAZ2A, HIRIP3, TCF19, TCHP, GDPD2, S100PBP, MFNG, GNA15, SKA1, OLIG2, CENPM, DNAH8, NCAPG, ANAPC16, KIF20A, MANSC1, ZNF395, SAP30L, ENPP2, MTHFD1L, WDR62, LMAN2L, C1QTNF12, C1RL, ARL13B, MAP6D1, RBL1, MYO7A, GOLIM4, ERAP1, CAB39L, KMT5C, DHX8, ARMC3, MAOB, SRPX, PTX4, ITGA6, SPARC, KCNK2, STC1, ZNRF3, STX4, SWI5, BMF, TMEM107, SLC25A20, ZFYVE26, PLVAP, MAML1, ZFHX4, BRIP1, TMEM98, RPGR, ENPP6, PALS1, WIPF1, RPL28, HSPB6, LIFR, INTS14, PIGG, ZBED3, AK2, DOCK2, GAMT, ARHGAP17, USB1, NEK7, MFSD8, SNCAIP, TAGLN2, NRAP, FAM181B, PPP1R12A, NHLH1, TMPPE, CCNA1, USP8, ABHD3, LMF2, DNAH11, GEMIN5, SPTY2D1, GAS6, STAG2, ZBTB22, BTG3, LCAT, CAPN2, ZMPSTE24, COLEC12, CENPN, SP100, AMMECR1L, CERCAM, STK17A, MTBP, AKNA, ATOSA, COLGALT1, LRRN1, TEAD4, FUBP3, CTNND1, TCEAL9, SMAD5, LMCD1, SEPTIN8, NDUFS6, SEPTIN7, KANSL1L, CLRN1, FGGY, PTPRZ1, MTHFS, BCAS1, IFT56, PDGFRL, NIPSNAP2, CCDC8, IRF8, STAT6, DACH2, MYBL2, PRIMA1, ARHGAP27, ODAD1, RTKN2, CD74, STRADA, CHAF1A, VGLL4, SNX2, SELENON, NELFA, LLGL1, TMC6, CPAMD8, CXXC5, IRF3, STK33, EMX2, GINM1, BMPR1A, TMEM109, PHLDB3, SWT1, PRAMEF12, NADSYN1, IFI44, ZCCHC24, CLDN4, ITGAL, H2BC21, RAD54B, MAP3K7CL, HLA-DQA2, OSMR, TFDP2, ABHD4, DOCK1, TCF7L1, TOB1, TTC12, CTBP2, SYAP1, TP53I13, LTBR, DMRTA2, QKI, CNP, TOM1L1, TLR4, CPA4, ATAD5, SRSF6, SAP30, FGFR1OP2, SKIDA1, LST1, PDIA5, ZFP36L1, CD34, CLDN1, E2F1, AMOT, F3, ELAC1, NEDD1, CERS2, COL18A1, PARD3, LAPTM4A, ANKS1A, SLC4A2, MMD2, SLC6A20, SLC39A1, RAD51B, CEBPD, TEKT1, PPWD1, IMPA2, SMOX, MMRN1, RXRG, EIF4EBP2, ANGPTL2, DLG5, MMP14, WSCD1, AGTR1, FADD, DHCR24, SVIP, SIRPA, FPR2, MESD, FAM81B, SLC14A1, HAPLN1, PARD6B, CDT1, DIRAS3, NELFE, CPQ, ACSL1, GSTZ1, MCCC2, HMBS, PDIA4, STK24, OPTC, RANBP1, GXYLT1, ATP1B2, RBM38, AQP1, TMBIM6, CGAS, KCTD9, NINL, S100A6, JSRP1, RNASEH2B, ALDH7A1, WBP1L, OTUD7B, TBCCD1, MORN3, MAPK15, CNTLN, TMEM132C, IRX6, LEPR, BOC, PDCD6IP, THAP7, CFAP298, PTX3, CDCA8, DCK, PMM2, PID1, CFAP144, FAM167A, PRKD3, RHOA, FREM1, SPAG17, SAAL1, P2RY10, WNT7A, CEP63, HSPB8, SWSAP1, HMG20B, CLPB, FOXP4, PKN3, INKA2, LRRK1, MYO1D, GAS2L3, NEK10, CEP72, PTPN14, IFIH1, ZC3H12C, ZNF608, ZHX2, COL11A1, TTC21A, ABCA1, PARVG, PXDN, DRC11, NINJ1, EFR3A, PLAU, GPR107, FBXO34, KIF18A, KCNE2, PPP4C, ATP10A, DNAAF5, FIGN, H1-0, CMTM8, CA14, MCM4, CDC20B, E2F2, DNAI4, HEPH, SLC12A2, CCNO, ADGRD1, CAPSL, EIF4EBP1, FAM234A, TK1, OAF, LMAN2, MTHFD1, BACE2, CAVIN1, R3HCC1L, PON3, CENPF, DENND2A, SPAG1, RASEF, NEK9, PALLD, HEATR6, MBNL1, SLC16A3, HDC, ERAL1, CASTOR1, PLEKHH1, BCL2L11, FKBP11, FBXO8, KIF6, DNM2, CD180, INTS6L, DIAPH1, EN2, F2RL2, GSN, PSMB9, DIO2, MORN5, MYO10, PPP1R15B, EPB41L4A, PCLAF, RNPEP, SRXN1, OGFRL1, AKT1S1, COL4A5, NOTCH2, CTSZ, CCDC158, MAMDC2, TMEM134, CD300C, HEY2, ALG12, KDELR3, PPA2, KCNA5, ACSS1, GMPR2, ACSF2, CDCA7, LRP4, PSRC1, EEIG1, DHX40, ISOC1, SP1, C5AR1, EFHC2, ARX, BORA, DNPH1, UHRF1, USP44, SFI1, TET1, DCLRE1A, RRBP1, BMP2K, CRTC3, CFAP210, ACADM, TSC22D2, IGSF6, ARHGAP11A, DNMT3B, GPR137B, TNIP2, PIH1D2, SYT17, SV2C, LAMA5, ANKRD60, AQP4, FOXN3, SLC35E3, TNFRSF19, BMP3, DZIP1, GLDN, EOMES, KCNE4, WDR19, PCK2, SLC25A18, BCKDHA, PRODH, ME2, HGFAC, PLD1, PEX7, APLF, SIVA1, ADGRA3, GINS1, PLEKHG3, MCM3, LCA5L, TIGIT, MARCHF3, TIMELESS, IFT43, CHIC2, GINS4, FUS, ECHDC3, TEF, MMRN2, HLA-DMA, ZBTB46, ATPSCKMT, FKBP4, SAXO2, SEC23B, CCDC77, FANCA, SLC71A2, DGKA, P2RX7, FOXO1, TMEM39A, VWA5B1, MIS18BP1, CHPT1, CST3, PPM1D, SFSWAP, MAGT1, PFN1, CD164, TMEM232, AAAS, PPM1F, IGFBP4, CHEK1, KCNJ10, TMEM164, YJU2, CNTFR, NUAK2, CIP2A, USP6NL, ITPKB, GPR37L1, LUZP2, CCDC50, TGFA, CALCOCO1, DNAH6, LRRC17, MYRF, ALDOA, LAMA1, ELF1, TMED1, GLUD1, CTNNBL1, CHST7, SPPL2B, CDON, PLOD1, SLC3A2, P2RX1, NUP155, POFUT3, CLEC6A, MEIS1, HOOK3, C1QA, GRAMD1C, GPNMB, FZD3, MAN2A2, ERF, CNOT1, FOXO4, UBE3B, FOXH1, UBE4B, CASP7, JARID2, PIGK, MAVS, CBX2, GIT2, TTYH3, GLUL, KANK1, CTSH, LIF, KIF23, FPGT, BBX, COQ5, POLA2, CNTRL, SLC38A3, RAB8B, KIF27, VEGFC, TJP1, DIS3L, CPNE1, CCDC102A, CGRRF1, MAGI1, RNF40, ANKUB1, ASB15, HUNK, EDAR, SHROOM3, NQO1, ZIC5, ARAP3, AK7, GAA, PYGM, PHF19, CALD1, SULF1, RCN2, LIMS1, ST18, PYGL, LMO1, DLK1, TMEM267, RBM47, NTSR2, MPLKIP, CHCHD10, ZCCHC4, PHF21B, PTPDC1, SAMSN1, CFAP46, VIM, NR2F6, RAD21, HAUS4, MED28, INTU, POC1B, SAE1, ARHGAP21, TMEM243, RGS10, XRCC3, DARS1, SYT9, NUP98, ALPL, ATP10B, CPT2, NEIL3, BUB1, LPAR3, QRICH1, CATSPERD, SALL1, BRCA2, ECH1, TGFBR2, GLI2, COX7A1, DNAAF1, NAALADL2, PBX3, TLCD1, DHX38, ADORA2B, SOX1, PRDX6, EZR, ODAD3, FBXO43, BCAS4, CAPG, PHYKPL, PCTP, BTBD17, CHEK2, AHCY, POFUT2, DGLUCY, PEX12, GPX3, TOMM40, ZIC2, CLDN19, RANBP3L, CDC73, DLL1, PLSCR4, BHLHE41, ANGEL1, CCDC34, RBM23, NRBP2, TEX9, FLNA, EMID1, PPP1R13L, NYNRIN, SLC2A10, KIAA1614, PDPN, PHB2, OAS2, RNF26, DNTTIP1, LGR4, SPECC1, BLM, LAMP1, P2RY12, UQCC5, PHETA2, TMBIM1, APOM, FAM181A, CXXC1, H6PD, ECI2, DLX2, TP53RK, CDK6, DNAH5, PDK2, MBOAT1, LZTS2, ERAP2, FANCD2, ITPA, LMAN1, FADS1, KEAP1, BIRC2, GRAMD2B, NUP35, HMBOX1, HACD4, IFIT3, ANXA4, CD53, RIF1, DHX32, SLC7A11, ZBTB39, TENT5C, THBS1, CCDC157, DYNLRB2, C1S, PRIM2, IL11RA, RTP1, CEP78, TNFRSF11B, EFHD2, NPC2, LPXN, ARHGAP10, THSD4, NR1D2, HADHB, PET100, ISL1, SPI1, RIT1, USP40, TACC3, KIF18B, SGO2, HDGFL2, METTL27, KPTN, ORC6, PABIR2, DBF4, CEP250, SPATA6, EHHADH, PER3, TRIM45, SIPA1L1, DYNC2I2, C1GALT1C1, FBXW8, ITPKA, HHEX, SELENOP, SLC6A11, CX3CR1, SLC2A8, DSN1, PRKCD, TMEM254, MYO3A, KLHDC7A, POLD3, PUS7, STK38, SH3RF1, KNTC1, CIBAR2, FKBP14, NRDE2, SEPTIN2, SLC8B1, SP8, SFRP1, VAMP5, CH25H, EIF2AK2, MYO3B, TAFA3, PTGFRN, HAUS5, MPDZ, TSPAN31, RDM1, COL5A3, LRRIQ1, NT5DC2, KNL1, LGALS9, MYH14, NSUN7, CRYZ, MIB1, BCAM, TP53, FBXO32, PELI2, NPEPL1, CPT1A, RHOQ, MTTP, NUDT1, AMIGO2, EDNRB, DACH1, TTPA, PRKRIP1, SHPK, MOB1A, PLEKHA7, PCCB, PARD3B, ITPR2, ST7, ADAMTS1, ASTN1, NDUFA3, CDK2, ASCL1, TIE1, LRRC42, HMGN3, LAPTM5, ADAMTS4, SERPINH1, INVS, PACRG, MICB, PAM, SLFN5, ATM, IRF2BP2, DPY19L4, HGF, EMP2, E2F7, LMX1A, SFRP2, PTTG1IP, ZNF280C, UBE2S, PENK, CFAP43, NUP160, DCP2, DHRS12, MIIP, RALBP1, NPL, DDAH1, COPZ2, CEP135, ID1, GEMIN4, CLIC6, HSPA1L, SFT2D1, POFUT1, DTL, COL12A1, TTC23, ENO3, HIF3A, NACC1, HM13, FAM149B1, ACSL6, CCND1, PTPRA, ZNF503, CCNE1, NDRG2, GSTM2, TMEM234, FOXN2, STAT5B, CYTL1, WRAP73, DOCK5, MANEA, AJUBA, NTAQ1, OGN, SCN5A, LCP1, TRIM47, RAB32, MRE11, CBR3, CASP9, FGR, APH1B, HSPA14, SLC44A1, IPO8, PBK, ELMOD3, CMTM5, GXYLT2, SIX5, DCT, RHOBTB3, TMEM220, CDC14B, PIGP, HIPK1, TMEM176B, STAT5A, ATG4D, MAPKAPK3, CA3, CRB1, KREMEN1, RAMP1, SEMA5A, CHD7, JAM3, DCBLD2, RND2, LAMC1, B3GALNT2, TBXAS1, TFG, MTMR12, ZBTB7B, NKX3-1, IGF2BP1, OFD1, CHST3, TMEM223, CDCA7L, MOSPD2, DST, GABPA, BPIFB4, PAAF1, SPART, STK3, CLDN2, CUBN, S100A13, CENPI, WASF2, KIAA1958, CETN3, CDKN3, LMNB1, AOX1, SLC13A5, TMEM63A, ID3, ENAH, ASF1A, KIF19, ZGRF1, FOXO3, CHTOP, TMPRSS9, RFC4, PLXNC1, NCAPD3, PDYN, FGFR1, GHDC, KIF11, COL27A1, ECRG4, TSC22D4, NUDT12, NEK6, RECQL4, ANXA5, LCP2, MSX2, PHYH, DOCK6, TLCD3A, ODF2L, GLI3, TNFRSF14, PTAR1, MBD2, ODAD4, PPIL6, EAF2, NRF1, MCM2, GAS2, PHC2, CREBZF, TRERF1, P4HA1, DAZAP2, DRC8, EPAS1, SHKBP1, DMAC2, PKD2, CUTC, GABRP, ECT2, TMEM94, TECR, PLCB3, LGR6, PPT2, SCUBE2, NRK, BAG3, HES6, RECK, PKD1L1, LRRC58, CWF19L2, PDLIM5, GARRE1, YAP1, ART3, ZBTB20, MAPK4, PHLPP1, MBD4, NOP14, BAZ1A, MFAP2, ISLR, TMPO, KIF1C, COBL, TULP2, SSR1, HSPG2, AIF1, SASS6, EXOSC9, POLG, SEPTIN10, CELSR1, THUMPD3, RGS18, NXT2, LAPTM4B, GMPR, BBS2, GULP1, NTN1, WDR76, GUF1, MCC, SLC25A43, RAD51C, TRMT13, CIT, TLN1, LGI4, CREB5, CILP, KDM3A, TYROBP, TTC8, RPH3AL, VASN, ARHGEF26, PCBP3, NOTCH3, VSTM4, CEP55, CD84, ODF2, UBALD2, ATP11B, MTX1, DDIT4L, RADIL, AAMDC, TEAD3, PTPN13, RASSF8, PSPH, BMP7, DLX1, CASKIN2, PTBP1, NIPAL2, PPFIBP2, CRYBG3, E2F8, SLC25A21, GPX8, KDM5A, ACO1, SREBF1, SEPHS1, EHD2, SNRPB, USP28, LEMD2, TMEM263, HIF1AN, AHNAK, SALL4, ZSWIM5, SMAD4, EMP1, SOX8, RALY, RAN, CFAP45, MELK, ITGB5, PLOD3, CUTA, SNF8, CRLF3, RAD18, TRAF3, MYOM1, CCDC191, BTBD7, PAX6, DENND4C, LRWD1, COL6A2, SLC6A2, LIX1, LBR, SIGMAR1, ID4, ING5, IQGAP2, SPAG5, PLPP3, MKRN2, PRKD2, CLYBL, PPP1CA, PRX, CECR2, NRARP, MEN1, ZFAND3, RCC1, FCGR1A, MYO9B, STRIP2, TMEM138, GNA12, MANBA, VPS4B, TJP2, MEAK7, GAS1, SOX21, GPC3, UBXN8, TANC1, CCNB2, ADAM17, MYO15A, HPCAL1, CACHD1, FZD2, DENND6A, TMEM216, B3GNT6, CTSA, SMARCA5, PKN2, JADE2, PREX2, PIK3IP1, TKTL1, MACROH2A1, XAF1, RFC5, KIF2C, IRS4, TMEM170A, AK9, LSM14A, PRR11, MSN, LRP2BP, STK38L, TSPAN15, CEP95, GAB1, S100A11, FGFR3, SNX5, FNDC3B, TRIP10, SLC1A3, ADORA3, GJA1, PARL, PMP22, P2RY6, CFAP54, NELFCD, COL5A1, NAALAD2, SMPD2, VPS54, PIP4K2A, PLAT, CAGE1, SERP1, ESPL1, RNFT1, LRRC51, POSTN, ZNF212, HOPX, CDC42EP4, POLE, PLCD4, CDKN2C, BBS1, TRIM8, APBB1IP, MT3, NAAA, PLA2G3, HEATR5A, TRIM56, AAMP, SNX8, ADGRG1, CARHSP1, IFT46, SLC7A8, FERMT2, C1QTNF3, PTPRG, MPPE1, ACTN1, TSPAN11, RBPMS, SLX4IP, ATP2B4, CSAD, LRP5, SNX1, IDH2, ASF1B, BMP1, PRKAG1, DAG1, ADGB, ABHD15, E2F5, CDC25A, PMCH, IFITM2, IGSF11, CRTAC1, TMEM123, B4GALT1, FGF19, PAMR1, GSX1, SLC17A8, SETD5, SERPING1, FGFBP3, MLEC, REM2, ABCD2, MMP9, FOXN4, ERVFRD-1, OLFML3, FANCM, RACGAP1, GPSM2, ADAMTS17, SUSD1, PLK4, TRAM1, P2RY13, APPL2, SIL1, CCN1, POLE3, TIA1, SEPTIN9, SRA1, SIX3, FEZF1, MLLT10, SLC41A1, TRIM5, TBL1X, NFATC2IP, STX10, CYP39A1, RNF7, IDE, FKBP5, RELA, HNMT, BCL2L12, SPOPL, CREBL2, ADPRH, DHRS3, MID1, RHNO1, VEPH1, ANTXR1, ADI1, CCNE2, POLD2, CLDND1, KHNYN, MCIDAS, MCAM, ADAMTS6, PNP, CTHRC1, P2RX4, LYN, PHF20L1, MEIS2, SETD9, H2AZ2, ANKRD6, PALB2, MED24, TAL1, SMOC1, RAC2, FUOM, HEPACAM, BMP4, QSOX2, POC1A, FZD6, DYNC2H1, CNNM3, RP2, KIF20B, ODAD2, TCN2, MCM7, SNRNP25, CYBB, GNAT1, DNLZ, RO60, SLC43A3, NNT, ARL6IP6, CA12, IPO11, HEMK1, SLC39A11, CDK9, CKAP2L, CCNF, SEMA3B, MAPDA, DGCR2, ARSG, ARHGEF40, LDLRAP1, SLC52A2, DRC9, SLC4A4, VCL, GTF3C1, NFIA, ZNF536, ARFIP1, TMTC2, NAGA, IGFBP7, MUSK, MEGF10, PIF1, HPD, NT5E, AKAP13, RAB5B, WNT8B, TOR3A, AMOTL1, RIPOR3, DTWD1, FOLR1, CROCC2, FHAD1, SLCO1C1, UNK, MTM1, BLNK, TEKT3, LIPG, BEND7, CD48, GRAMD2A, MOXD1, GYS1, PDGFRB, SLC25A13, CKB, FOXJ1, CENPS, GRN, TOPBP1, RILPL1, WDR72, MID1IP1, CENPV, GPX7, SRSF9, DUSP14, CDC14A, CFAP65, SDC2, EYA2, TNIP1, CHRDL1, RHOG, ARSA, SLC2A1, SLC30A10, EAF1, JUN, CEP152, RBKS, PRDM16, DCP1B, DECR1, SPRY2, SLC39A13, SUCLG2, PLSCR1, HSD17B13, PABPC4L, WNT5A, NEMP1, LOC102724560, TTF2, ARID5A, CREB3L2, CENPP, SPATA18, KIF15, LILRA6, PAG1, FCER1A, PIMREG, CD151, XKR5, DRG2, ATG7, CLU, ETFDH, FGF1, FANCG, ELAVL1, NFIC, SPAG6, TJP3, P4HA3, NCSTN, ATP8B1, AHCYL1, MED12, RHOJ, FLNC, PYCARD, NOS1AP, FANCE, NHERF1, ZNF521, LRRC18, PPARA, AASS, HIBADH, QSOX1, DBI, METTL22, TPRG1L, NFATC1, ZWILCH, CIB1, TXNDC5, MEPCE, ABTB2, GTSE1, CYSTM1, BCKDHB, PRR12, RPRD1B, TCF12, CCHCR1, ZNF474, SOX2, MCM8, TIAM1, VCAM1, EML3, LIMS2, VWA3A, SS18, CCNJL, PLP1, HK2, CTU2, ANP32E, TOR1AIP1, TAF1, CFAP74, SH3BGR, INPP5D, THUMPD2, GASK1A, GK, GREB1, ALDH9A1, ARL4D, ADRA2A, NPC1, PDLIM1, MINDY2, PADI2, KIF21A, FIS1, FRMPD2, IFT27, OGFOD3, USP2, SSRP1, INCENP, EVA1C, BTG1, SUSD2, HYKK, ADGRG5, ARHGAP42, ADHFE1, HEG1, MASTL, ZHX3, ALKBH5, ALDH16A1, CLCC1, SGO1, MCM5, MRC2, COG2, RNF13, OTX2, FZD8, GINS2, PHKA1, APIP, MYO1B, SLC25A37, PLBD2, RNH1, CHTF18, ATP7B, EPB41L2, LIG3, GLI1, IRF2, RLBP1, GM2A, WWTR1, CYBA, HSDL2, LPCAT3, DAW1, CCDC69, CAST, ASB1, SMAD9, AADAT, FSTL1, SMARCC1, RAD54L, CFAP91, EPHA2, MARCKS, CHAF1B, DNMT3A, NCF4, ITGB8, FRRS1, TSPO, NDC1, ANKFN1, SLC25A39, CYP2R1, ZSWIM6, FAAP20, SPC25, NSMAF, SMO, ASS1, GINS3, SPESP1, KCNH8, PXMP2, THAP9, KIAA1191, NMI, NIM1K, CENPW, GLCCI1, DERA, LGALS3, HADHA, EVC2, ZCCHC3, CYP27A1, ALDH1L1, MGME1, DMRT3, CCND2, GATM, RTTN, SMC4, ZEB1, TUBGCP5, BSG, TAF9B, BCO1, PLAAT3, MCM6, PRKX, ENTPD5, METAP1D, MTUS1, GFAP, RASSF10, RNASET2, KIR2DL5A, CYB5R2, CENPL, REST, PRPF8, MAN2B1, TACC1, WNT5B, PRR5L, GLDC, SNRNP40, MBNL2, KRCC1, ILDR2, AFAP1L2, HHIP, USP25, S1PR1, PLK1, EVC, POLQ, MYO5B, CD37, SMIM7, SLC13A4, SUMF2, MAP3K3, BIN3, SPC24, PROM1, TAMALIN, PEPD, ORAI1, CYB5A, NEK2, TIPE1, PASK, ACADL, ARMC2, RFX5, HPSE, MYORG, ENTREP1, SNED1, WIPI1, MINDY1, SDC1, HOGA1, ETFA, GPRC5B, TIMD4, CLTRN, MIMS2, CEP162, REXO5, EFEMP1, MAF1, RBM15, TRAM2, TTC29, PPDPF, ZNF385A, SAT1, GUSB, ACAD8, TEAD1, FBXW5, APCDD1, ALDH3A2, GSTM1, WDFY4, RPA1, COL9A1, MREG, FANCC, MTMR10, GLYCTK, BABAM2, ANO5, ACP6, POGLUT3, ECHDC1, PAOX, AURKB, CRELD2, SLC2A12, TM6SF2, NUP37, SCD, MOB3B, CSF1, AP3B1, TCF7, JAG1, ZNF219, RUNX1, ZSCAN29, MGARP, PTCH1, RPAP1, SAMD9, SHMT1, HAT1, RCN1, MGMT, CITED4, SLC1A2, MED12L, HES1, MAP3K20, OTOG, FREM2, RAP2C, ATAD2, STAT3, TOP2A, AP5M1, ERCC8, CCDC9B, JADE3, HELLS, IGDCC4, CENPA, HLCS, TMPRSS5, PSMD9, CCDC167, PIEZO1, NAPSA, MERTK, HAVCR2, PLCZ1, EFS, TP53BP2, DRAM1, ABCG1, ELF4, DDR1, GUCA2B, CBFB, GPR108, DDIT4, TTYH1, CCDC134, FKBP9, DUSP16, ZIC4, FAXDC2, NEK5, UGT8, SLC12A7, PCIF1, CAV2, FCGR3A, HEY1, LITAF, TWSG1, SDC4, LTBP3, IL18, POU3F4, MYO1H, TNFAIP8, RASSF4, SP2, GSTT1, DEPDC1, IQCB1, UIMC1, NUMA1, SDR39U1, TYMS, CA13, ROR1, RGS16, TMX1, SLIT2, NFATC2, CD99, NDP, TRMT2A, FSTL5, TRIL, PPIC, EPHX2, RILPL2, CEBPB, ARSJ, TSPAN33, ZNFX1, NDC80, TRIM21, SFT2D2, FAM76A, PTGR3, MIPOL1, AP1S2, ANXA2, FRMD5, DHDDS, RHBDD1, RDX, SASH3, AMFR, MYT1, FKBP10, RAB34, PPP1R35, PC, TCF7L2, NUP214, IKBIP, MDH1B, TIMP1, FAM120A, MYH9, CRKL, FUZ, SWAP70, NUMB, BAD, CEP89, SLC9A9, GJA9, SP9, SLC22A4, MMP2, KLF15, SERAC1, ITGAM, SPPL2A, VAX1, ERICH2, DIPK1C, CTNNA1, MAP3K19, NAPEPLD, MS4A4A, TRIP13, MMP23B, FAM53B, NXN, TPP1, OCEL1, CCDC138, PLEKHO2, PNRC2, NFE2L2, FAAP24, PODXL2, MYO6, ALOX5, CDC45, SYPL1, SRRM1, ANGPT1, BUD13, SERPINI2, SPATA1, CTF1, IQGAP3, CDK5RAP2, EXT1, HBP1, PLA2R1, NECTIN2, ITGAV, GPM6B, NHLRC2, PARP12, TEAD2, STXBP4, CASQ1, MYB, HNRNPF, ESCO2, CYB561A3, TNFRSF1A, DBF4B, EBF1, CFAP77, HDHD5, RSPH1, INSM1, SYTL4, ARAF, CKS1B, CRAMP1, ELN, INTS7, CGNL1, SARDH, EPHB4, COL5A2, LOXL3, GRIN2C, ENTPD3, FIBP, CEP128, RFTN2, VAMP3, ETV5, LRIG3, BUD23, FZD5, SLC7A2, IL6R, PTS, DMD, RAB7B, RBBP8, ZNF3, HES5, NR2E1, AKT1, WDR38, SCAMP4, BBS4, CRABP1, PXT1, PRDM5, SMC2, MTMR11, OSCP1, HPS1, PDGFD, PARP9, CSF1R, PCGF5, CAPS2, SCRN1, RAI14, BCAP29, TRMT112, PRDX4, NACC2, ANAPC1, SRSF4, PLCE1, ELOVL2, C1QTNF5, HJURP, FBXL14, TMEM187, IGDCC3, EFNB1, UNC93B1, DDB2, C1QB, RFC1, TGFBI, DNAI2, TTYH2, LIPA, IL4R, CRTAP, INHBB, EZH2, CC2D2A, LRR1, DPH6, BUB1B, CCDC15, ZNF524, TRABD, RCOR2, BUB3, CAPN3, SEMA6D, SZRD1, MCM10, TTR, AMMECR1, ZNF703, HAUS8, SAMD11, SELENBP1, ELP5, TIMP3, DCAF11, NIT2, INTS4, HSD17B10, SYDE1, KIFC1, ZNF438, MED21, PGF, RNF122, AMPD3, TMEM43, RAD51, RB1, SP110, CYTH4, IGFBPL1, CHI3L1, ANOS1, IFTAP, TTLL12, ZNF34, STIL, TMEM97, CALU, MAP3K1, MTARC2, PLEKHG1, SHCBP1, MICU2, EMC1, MYBL1, GTF2I, NHERF4, HNRNPM, DCTD, TAB2, H2AX, FAM221B, TMEM256, ITGB3BP, NIPAL3, BARD1, NEUROD4, SOX6, AFG2A, CTC1, CSPG4, TMEM51, GHR, DLL4, ADGRB2, CD82, TMX2, TM9SF2, RFX4, EIF4A3, DDX17, PEA15, ITM2B, ACAD11, LRIG1, CITED1, PRRT2, TMEM132B, PLD5, TDRP, FGFR2, IL1B, ILK, DMRTA1, POU2AF3, KCTD20, POLA1, RAB8A, ZFP36L2, SCPEP1, CLDN3, TMIE, ANXA11, SLC16A6, PARVA, EPB41L5, MMP15, NKX2-3, PARPBP, HSPB1, ANTKMT, RCC2, GPANK1, TROAP, ADAMTS19, XPO5, ATF1, PHIP, GOLPH3, NCAPH2, EGFR, TTC34, FRMD8, ITGA5, MSI1, PPP2R1B, GSTP1, CDCA3, LSM4, PDK1, TOR1AIP2, SGPL1, MRPL4, SYTL3, CASC3, PTN, PTPRC, PNKD, CCDC180, PTER, MDFIC, ESRP2, NANP, TRPM2, IL17RB, TJAP1, F2R, LRRC9, LTBP2, TTI1, RUVBL2, TMTC1, RASSF5, LPP, CD9, DNAJB13, SPTLC3, DDX39A, RMI2, APOOL, SPEF2, METTL25, ATP6V0E1, C1QL2, SKAP2, GLT8D1, NAA50, ITGB4, SDHC, ARSB, TAB1, XRCC2, SYNE2, CBX5, TNC, MYH7, GLB1, COXFA4, HES4, ECM2, SAMD4A, ITM2C, PTK7, SUV39H1, SEMA5B, ZNF710, SKP2, ASAH1, MYH11, GPR153, NCAN, MLF1, LPAR4, PRSS16, LAMP2, CCDC24, LYPLA1, AURKA, GCDH, RBPJ, BCL2L13, FYCO1, ICOSLG, TFEB, ST3GAL6, DNAJC1, CCDC18, TFAP2C, RDH10, DNALI1, TTLL8, CPLANE2, PRAG1, EMP3, GADD45A, GCNT7, MT4, CCDC171, AGO1, DUSP10, E2F6, ADIPOR2, VWA3B, SREK1, GPT2, ATP1A2, CMTM1, CCDC146, GNPDA1, MEX3D, KANK2, SPDL1, MSS51, ZNF687, KIF24, CHD1L, SLC15A2, WDHD1, MTHFR, MYLK3, STMND1, MEST, AP4E1, TSPAN12, IRAK1, MSRB3, PXN, RASSF9, ROCK1, NABP1, DAP, SNX17, HDGF, SDR42E1, GMNC, CPNE3, PLA2G4C, SAPCD2, COL4A6, FBXL7, GEN1, RFC3, PTPRU, P3H2, GKAP1, APOH, RBP1, FN1, CDK1, CREG1, PIM1, EFHB, MXRA8, MBD6, REEP3, BTG2, USP1, TRAF5, TMT1A, RUMY1, TESPA1, RPA2, SLC16A12, PDK4, PHF21A, NES, ITPRIP, DEPDC1B, ALG2, RNF180, PLAG1, TOMM34, SPTBN5, RAB13, PNRC1, RABL3, SNX3, NUP85, CDK4, ARHGAP19, SNRNP35, PSAT1, HEXB, SH3TC2, ELP4, CHD6, ARHGEF33, CSRP1, GSTM3, EGLN3, TRIM35, CNTROB, ITSN1, ACOT11, ASAP1, ZNF335, EFNA1, DLX6, RHPN1, PCBD1, PRIM1, CNOT3, MXD3, PRSS41, SPICE1, CDC25C, DNAH2, FUCA2, UBE2T, CTSC, TNS1, MSX1, SLC9A4, B3GNT5, ANP32B, FBXO15, ALG3, DRC7, HBQ1, ATL3, SFR1, CENPE, F13A1, HLA-DQB1, ERI1, CCDC60, STOX1, ARHGEF39, CKAP4, BRCA1, PCNX4, CENPT, PIGN, TGIF1, SCML1, KPNB1, TLK1, TBC1D8B, KIF14, DRC10, TUBD1, GCNT2, TALDO1, PIH1D1, DLL3, TRIM41, MAN1C1, RTKN, MFAP4, MAML2, ZNF764, CD44, INO80B, NGFR, AGA, DDO, ADSS1, FEN1, TLR8, MRPL23, ZNF449, CHST14, ZNF664, NFATC4, CCDC88C, DRC1, FAM117A, RGS3, HYDIN, KATNAL2, UGDH, LHX2, ZNF704, ERMN, FAM89A, ADCYAP1, SPA17, USP54, MMS22L, GADD45G, CRB2, SLC7A7, ZNF184, STON2, COMMD9, SPAG9, ITGB1, ZDHHC1, LFNG, LRBA, MIS18A
